Paper: PMC11878209
Source: Rummagene, which extracts columns of genes from supplementary tables. Genes are given as human symbols even where the study used another organism, and not in the table's order.

Column: Supplementary_Data3.xlsx-Sheet1-Table_SII_Differentially_expressed_genes
Genes (1045): ABCG5 ABTB3 ACACB ACE ACOXL ACSBG2 ACTG2 ADAM19 ADAM32 ADAMDEC1 ADAMTS4 ADCY6 ADD2 ADGRB2 ADGRG6 ADGRL2 AGAP5 AGAP6 AGBL2 AHNAK AHNAK2 AHRR AJM1 AK6 AK7 AKAP13 AKAP5 AKR1C2 ALDH1A1 ALKBH6 ALOX12 AMOTL1 AMZ1 ANK1 ANKHD1 ANKRD1 ANKRD2 ANKRD44 ANKRD61 ANKUB1 ANO2 ANXA3 AP3B2 APBA2 APBB1IP AQP7 ARHGAP30 ARHGAP9 ARHGDIB ARHGEF10 ARHGEF11 ARHGEF26 ARHGEF40 ARHGEF6 ARL13A ARMC12 ARPIN ARSI ARSL ASB14 ASB16 ASCL3 ASF1B ATF7IP2 ATG9B ATP1A2 ATP2B4 AURKA AZU1 B4GALNT2 BARD1 BCAN BCL2L11 BCL2L2-PABPN1 BEAN1 BEND4 BEST4 BHLHA15 BICDL1 BIN2 BIRC5 BLOC1S1 BMF BMP8A BMP8B BRIX1 BRME1 BSCL2 BSN BTBD18 BTK BTLA C10orf67 C11orf16 C11orf42 C14orf132 C18orf32 C1QL4 C1orf50 C20orf144 C21orf58 C22orf15 C2CD4C C2orf81 C2orf92 C3orf49 C8orf74 C9orf43 CA2 CABP1 CACNA1A CACNA1G CACNA2D2 CADM1 CAMK1 CAMK2A CAMK2N2 CAPSL CARHSP1 CARNS1 CASP8AP2 CASS4 CBLN3 CBX5 CCDC136 CCDC146 CCDC152 CCDC18 CCDC200 CCDC39 CCDC40 CCDC54 CCDC59 CCDC73 CCDC85A CCDC86 CCL2 CCL20 CCL28 CCN1 CCN2 CCNA1 CCNB1 CCNB2 CCNE1 CCNE2 CCR10 CCR2 CCR4 CCR7 CD160 CD163L1 CD180 CD19 CD226 CD248 CD300LF CD33 CD37 CD38 CD53 CD55 CD74 CD93 CDC20 CDC42BPG CDC42EP1 CDH16 CDHR2 CDHR5 CDK7 CDKL1 CDKL2 CDKN3 CDON CEACAM1 CELF2 CELSR2 CEMIP CEND1 CENPA CENPE CEP55 CEP70 CERS6 CES1 CETP CFAP126 CFAP161 CFAP276 CFAP298-TCP10L CGN CHAD CHAF1B CHI3L1 CHRM4 CHRNA3 CHST6 CILP CKLF CKMT2 CKS2 CLDN18 CLDN20 CLDN9 CLEC11A CLEC12A CLEC2B CLMN CLSPN CMTM1 CNGB3 CNIH2 CNTN1 CNTNAP3 COL28A1 COL4A3 COL4A4 COL9A2 COMP COQ8A CORO1A CORO6 CPAMD8 CPLX2 CPM CPT1B CPZ CRB2 CRYBB3 CSF3R CSPG5 CSTA CTSG CWC22 CXCL1 CXCL5 CXCL8 CYP24A1 CYP46A1 CYP4F12 CYP7A1 CYS1 CYTH4 DAND5 DCAF16 DCST1 DCST2 DCTN6 DCUN1D5 DDC DDIT3 DDX10 DDX3Y DEFB131B DEPDC1 DEPDC5 DGCR8 DHRS9 DIABLO DIRAS1 DISP2 DKKL1 DLGAP5 DLX2 DLX3 DMBT1 DMC1 DNAI7 DNAJC2 DNTTIP2 DOCK2 DOCK3 DOK2 DOK7 DRC11 DRC2 DRGX DRICH1 DTL DUOX1 DUSP2 DUSP28 DUSP4 DUSP5 DUSP6 DYNC1H1 DYNLL1 DYNLT4 DYNLT5 E2F1 E2F2 E2F7 E2F8 EBAG9 EBLN2 EBNA1BP2 EDA2R EDDM13 EDN2 EEF1AKMT4 EEF2K EGLN2 EGR1 EIF1AY EIF2A EIF4EBP2 ELAVL2 ELN EMB EMC2 EML5 ENC1 ENO2 ENPP1 ENPP3 ENTPD8 EPN3 ERV3-1 ERVFRD-1 ERVK3-1 ERVW-1 ESF1 ESPN ESR2 ETV2 ETV4 ETV5 EVA1A EVI2B EVPLL EXOC3L1 EXTL1 FABP4 FABP5 FAM111B FAM167B FAM171A1 FAM184B FAM222A FAM227A FAT2 FAT4 FAXC FBXL20 FBXL8 FBXO5 FCGR1A FGA FGD4 FGG FHDC1 FHIP1A FLI1 FLT3 FLT4 FMNL3 FMO5 FNDC11 FNDC5 FNDC8 FOS FOSL1 FOXD4L3 FOXN4 FREM2 FRMD5 FRMPD4 FUT2 GABRB3 GABRQ GAL GAL3ST4 GALNT18 GALNT3 GALT GAPT GAS7 GBP2 GCHFR GCKR GCNT7 GCSAM GET4 GHRL GIMAP6 GJA1 GJA5 GJC1 GLI1 GLTPD2 GMFG GNG11 GNRHR GOLGA4 GOLGA8M GP1BA GPR137C GPR173 GPR183 GPR35 GPT GPX2 GRAMD2A GRAP2 GREP1 GRIN1 GRIP2 GRK3 GRPEL1 GSTA4 GTF3C6 GTSF1 GVQW3 H3C13 H4C16 HAL HAUS7 HCAR2 HCK HCLS1 HCN3 HDAC10 HDAC9 HEATR4 HELLS HEXIM2 HEY2 HGD HHIPL2 HLA-DRB1 HLX HMG20B HMMR HNRNPA1L3 HOOK1 HOOK3 HOXA13 HOXA6 HOXB3 HOXB9 HOXC12 HOXC5 HRH2 HS3ST5 HS6ST3 HSP90B1 HSPA8 HTD2 HYPK IER3 IFI44 IFIT3 IFNAR2 IFT74 IGFBP1 IGFBP3 IGSF1 IGSF6 IKZF1 IKZF2 IKZF3 IL17RE IL17REL IL1R1 IL22RA1 IL31RA IL6 ILDR1 INHBB INKA2 INPP4B INSM2 INSR IP6K3 IRAK3 IRF8 IRF9 ITGAL ITGAM ITGB7 IZUMO1 JMJD7-PLA2G4B KCNC3 KCNIP3 KCNJ12 KCNJ16 KCNJ5 KCNN1 KCNN2 KCTD7 KDM5D KHDC1 KIAA1614 KIF14 KIF18A KIF20A KIF20B KLF15 KLHL11 KLHL22 KLHL38 KNSTRN KRABD2 KREMEN1 KRT12 KRT16 KRT19 KRT20 KRT23 KRT34 KRT39 KRT40 KYAT1 LAIR1 LARP7 LCNL1 LCP1 LDB3 LGR5 LHX1 LHX2 LHX4 LILRA2 LILRB4 LIPI LIPT1 LMBRD2 LMO2 LOC112694756 LOC122539214 LRRC37A LRRC37A2 LRRC45 LRTM3 LST1 LTA LTV1 LYAR LYPD5 LYSMD2 LYZ MAFA MAFF MAG MAGOH MAK MAMLD1 MAN1C1 MANSC4 MAP1A MAP1B MAP7D2 MAPK8IP2 MASP2 MCEMP1 MCM2 MCM5 MCM8 MDGA1 MED12L MED31 MEF2C MEGF11 MEI1 MESP2 MFAP4 MIDEAS MIIP MISFA MISP3 MIX23 MKRN2OS MLYCD MMP21 MMP9 MN1 MND1 MNDA MNMIP1 MNX1 MRPL38 MRPL46 MRPS5 MS4A3 MS4A6A MSH6 MT1G MT2A MTCP1 MTUS2 MUC16 MX2 MYBPC3 MYBPH MYEOV MYLK2 MYOM2 MYOT MZB1 NAALADL1 NANOS3 NAPEPLD NCAM1 NCAM2 NCF1 NCF4 NCKAP1L NCR3LG1 NDUFAF4 NEB NEDD9 NEK2 NES NETO1 NEURL1B NEURL2 NEUROG2 NFAT5 NFE2 NGDN NIFK NIPSNAP3B NLRP2 NLRP6 NME9 NOB1 NODAL NOL7 NOP16 NOP58 NOSTRIN NOTUM NPHS1 NPIPA7 NPTXR NPW NREP NTN3 NUF2 NUP35 NUSAP1 NUTM2A NWD1 NXF3 NXPH3 OAS2 OASL ODC1 OPRL1 OR1F1 OR2AT4 OR2W3 OR7A5 P2RY8 PAK1IP1 PAQR8 PARP15 PARP8 PARVG PASK PCDHB13 PCDHGA1 PCYOX1L PDCD2L PDCD6 PDE1B PDLIM7 PDXP PDZK1IP1 PEAK1 PEX5L PFDN4 PGBD5 PGCKA1 PGM5 PGPEP1 PHF13 PHKG1 PHLDA1 PI3 PIGZ PIK3AP1 PILRA PINLYP PINX1 PITPNC1 PITPNM3 PKD2L2 PKHD1L1 PLAAT2 PLAC8 PLAC8L1 PLB1 PLCD4 PLCL1 PLCXD1 PLD4 PLEK PLEKHG6 PLIN1 PLK1 PLK2 PNO1 PODNL1 POLH POLR2J2 POLR2J3 POU3F2 PP2D1 PPARA PPARGC1B PPP1R12B PPP1R27 PPP1R3E PRAG1 PRC1 PRELP PRKCB PRKDC PROCA1 PROM2 PRR16 PRRG4 PRRT2 PRSS16 PRSS27 PRSS53 PSD PSG1 PSMC3IP PSORS1C2 PTGDS PTGER3 PTHLH PTK2B PTPN14 PTPN7 PTPRB PTPRC PTRH1 PTTG1 PUM3 PVRIG PWP1 PXMP2 QPCT RAB23 RAB30 RAB44 RALGDS RALGPS1 RAPH1 RASA4 RASA4B RASEF RASGEF1A RASGRP1 RASGRP2 RBP5 RCSD1 RDH5 REC114 REEP1 REL REP15 REPS2 RERG RET RGCC RGL4 RGS11 RGS16 RHBDL3 RIBC2 RIOK2 RMI2 RNASE2 RNF150 RNF175 RNF213 RNPC3 RPF1 RPF2 RPL22L1 RPL36AL RPS4Y1 RPS6KA6 RRP1 RTRAF RUBCNL RUMY3 RUMY4 S100A1 SACK1F SAMD11 SAPCD2 SASH3 SATB1 SBK1 SCHIP1 SCLT1 SCN1B SCN4A SCUBE3 SDC3 SELENOP SEMA3D SEMA4G SEPTIN3 SERPINE2 SERPINF1 SFTPB SGO2 SH2D3C SH3BP2 SHISAL2A SIGLEC1 SIRPA SIRPB1 SKIDA1 SLAMF7 SLC11A1 SLC13A4 SLC15A2 SLC16A4 SLC16A7 SLC16A8 SLC1A4 SLC22A13 SLC22A16 SLC23A1 SLC25A29 SLC25A40 SLC26A1 SLC27A6 SLC2A9 SLC34A3 SLC38A3 SLC40A1 SLC45A1 SLC51A SLC9A3 SLFN11 SLFN13 SLITRK4 SLITRK5 SMAD9 SMIM14 SMIM18 SMIM45 SMKR1 SMYD4 SNAP25 SNED1 SNX20 SOX6 SP1 SPATA12 SPATA25 SPATA46 SPATC1 SPDYE1 SPDYE2 SPDYE21 SPDYE2B SPDYE5 SPDYE6 SPI1 SPIN4 SPN SPP1 SPRED2 SPRN SPRY4 SPSB4 SPTLC3 SRGAP1 SSH2 SSTR2 ST6GALNAC2 ST6GALNAC6 STAB1 STAC2 STAG3 STC2 STPG3 STPG4 STRADA STRIP2 STUM STX1B SULT1A3 SURF2 SYK SYNE2 SYNE3 SYNJ1 SYT15B SYT2 SYTL4 TACR2 TAF11L11 TANC2 TAS2R4 TASL TBC1D10C TBX20 TCAF2 TCF19 TCF7 TCIM TCN2 TCP11L2 TEKT3 TEX22 TEX38 TEX52 TFCP2L1 TFPI2 TGFBR3 TGM5 THBD THOC6 THSD7A TINAGL1 TIPE3 TIRAP TLCD2 TLR2 TLR5 TMC2 TMC3 TMC8 TMEM121 TMEM140 TMEM179 TMEM217 TMEM229B TMEM255A TMOD1 TNFRSF12A TNFRSF13C TNFSF10 TNFSF15 TNS1 TP53INP2 TP73 TPO TPPP TPPP3 TRAF1 TRAPPC5 TREM2 TRIM17 TRIM45 TRIM52 TRIM72 TRIM74 TRIM9 TRMT61A TROAP TSLP TSPAN11 TSPYL4 TSSK4 TTC16 TTC34 TTLL3 TTLL6 TTLL7 TTPA TTYH1 TUBA3D TUBA4A TUBB2A TUBB4B TUBB6 TXK TYROBP UBAP1L UBASH3B UBE2S UCHL1 UNG USP16 USP37 USP49 UVSSA VARS2 VASH1 VASH2 VAV3 VPS37D VSIG2 WBP1 WDFY4 WDR27 WDR31 WDR43 WDR76 WEE1 XDH XNDC1N XRCC4 YDJC YJU2 YPEL1 YPEL2 YPEL3 YPEL4 ZBTB16 ZBTB3 ZBTB42 ZC3H12B ZC3H15 ZC3HAV1L ZDHHC23 ZHX1-C8orf76 ZMAT3 ZMYND10 ZNF141 ZNF146 ZNF239 ZNF296 ZNF324 ZNF324B ZNF367 ZNF410 ZNF417 ZNF445 ZNF460 ZNF467 ZNF516 ZNF541 ZNF573 ZNF587 ZNF611 ZNF711 ZNF713 ZNF718 ZNF852 ZNF891 ZNF892 ZSCAN23
